Paper: PMC10557941
Source: Rummagene, which extracts columns of genes from supplementary tables. Genes are given as human symbols even where the study used another organism, and not in the table's order.

Column: peerj-11-16122-s001.xlsx-Supplement_2-Unnamed_8
Caption: were obtained. Each test was carried out three times. The primers are shown in **Supplement 1**  Supplementary materialsEach dataset was screened for key genes according to the process shown in the article, as detailed in the table  Click here for additional data file
Genes (1210): AADAT, ABCA1, ABCB1, ABCB5, ABCC9, ACADL, ACAN, ACP2, ACP5, ACSL5, ACSS3, ACTC1, ACTG2, ACTN2, ADA2, ADAM28, ADAM8, ADAMDEC1, ADAMTS1, ADAMTS9, ADAMTSL3, ADAP2, ADCY5, ADCY7, ADCY9, ADGRA3, ADGRE2, ADGRF5, ADGRL3, ADGRL4, ADM, ADRA1B, ADSS1, AGTR1, AIF1, AIM2, AK5, AKAP1, AKAP5, AKAP6, AKT3, AKTIP, ALDH1B1, ALOX5, ALOX5AP, AMIGO2, AMPD1, AMPD3, AMPH, ANGPT1, ANGPTL1, ANGPTL7, ANK3, ANKRD1, ANKRD6, ANKS1B, ANO1, ANO5, ANPEP, ANXA3, AOAH, AOC3, AP1B1, APBB1IP, APLNR, APOB, APOC1, APOE, APOL6, APOOL, AQP9, AR, ARAP2, ARHGAP15, ARHGAP18, ARHGAP25, ARHGAP30, ARHGAP4, ARHGEF26, ARHGEF28, ARHGEF3, ARHGEF9, ARL4C, ARMH4, ARPC1B, ARRB1, ARRB2, ARRDC4, ARSJ, ASAP1, ASPN, ATOH8, ATP11A, ATP1A2, ATP2B1, ATP6V0D2, ATP6V1A, ATP8B1, ATP8B4, ATP9A, ATRNL1, B3GNT5, BAG2, BAMBI, BARD1, BCAT1, BCL2A1, BDNF, BEND5, BEX5, BIN2, BIRC3, BLNK, BMP2K, BMPR1A, BMPR1B, BTC, BTG2, BTK, BUB1, C12orf75, C14orf132, C1QA, C1QB, C1QC, C1QTNF7, C1orf162, C2, C3AR1, C3orf70, C5AR1, C7, C8orf34, C8orf48, CA2, CA5B, CAB39L, CACNB2, CALD1, CALHM5, CAMK2G, CAP2, CAPG, CARD16, CARMIL1, CARTPT, CASP1, CASP10, CASP12, CASQ1, CASQ2, CATSPERB, CAV1, CAV2, CC2D2A, CCDC190, CCDC3, CCL13, CCL19, CCL2, CCL21, CCL3, CCL8, CCN3, CCR1, CCR2, CCRL2, CD14, CD163, CD163L1, CD180, CD1C, CD200R1, CD226, CD28, CD300A, CD300C, CD300LB, CD33, CD36, CD37, CD38, CD3G, CD4, CD48, CD52, CD53, CD68, CD69, CD74, CD79A, CD80, CD83, CD84, CD86, CD96, CDC50B, CDCP1, CDH13, CDH19, CDH2, CDH5, CDH8, CDKL5, CDO1, CEMIP, CEMIP2, CEP126, CFI, CFL2, CHD7, CHI3L1, CHIT1, CHMP4C, CHSY3, CKMT2, CKS2, CLDN1, CLEC10A, CLEC12A, CLEC2B, CLEC2D, CLEC4A, CLEC5A, CLEC7A, CLIC2, CLMN, CMIP, CMTM7, CNDP2, CNIH3, CNKSR3, CNN1, CNTN1, CNTN3, CNTN4, COBLL1, COL11A1, COL21A1, COL8A1, CORO1A, COTL1, CPA3, CPE, CPED1, CPM, CPNE4, CPVL, CR1, CREG1, CRIM1, CRISPLD1, CRYAB, CRYBG1, CSF1R, CSF2RA, CSF2RB, CSF3R, CSPG4, CSRP1, CSTB, CTNNAL1, CTPS1, CTSB, CTSC, CTSD, CTSH, CTSK, CTSL, CTSS, CXADR, CXCL10, CXCL16, CXCL2, CXCL8, CXCR4, CYBA, CYBB, CYP1B1, CYP27A1, CYP4X1, CYRIA, CYRIB, CYTH1, CYTH4, CYTIP, CYTL1, CYYR1, DAAM2, DAB2, DAPK1, DAPP1, DCC, DCN, DCSTAMP, DDIT4, DDX60L, DENND2D, DEPTOR, DES, DHRS9, DIAPH3, DLC1, DLG3, DMD, DMTN, DMXL2, DNAJB4, DNAJC5B, DOCK2, DOCK4, DOCK8, DOK2, DOK6, DOP1B, DPP4, DRAM1, DSC2, DSEL, DSTN, DTX3L, DUSP10, DUSP19, DUSP26, DYNC1I1, DYSF, ECM2, EDNRB, EFHD2, EGFR, EGR2, ELAPOR2, ELMO1, ELN, EMCN, EMILIN2, EMP1, ENAH, ENPP1, EPB41L3, EPB41L5, EPSTI1, ERBB2, ERBB4, ETNK2, EVI2A, EVI2B, EXT1, F13A1, FABP4, FADS2, FAM149A, FAM180A, FAM20A, FAM78A, FAT3, FAXC, FBLN5, FBP1, FBXL2, FBXO32, FCER1G, FCGR2A, FCGR2B, FCGR3A, FCGRT, FCMR, FCRL5, FERMT2, FERMT3, FGD2, FGF1, FGF14, FGFR2, FGL2, FGR, FHL1, FHL5, FIBIN, FIGN, FILIP1, FILIP1L, FKBP15, FLI1, FLNC, FLT1, FLVCR2, FMN1, FMNL1, FMOD, FOLR2, FOXP2, FPR1, FPR2, FPR3, FREM1, FRK, FRMD7, FRZB, FTL, FUCA1, FXYD1, FYB1, FZD6, GAB1, GABRA4, GALC, GALNT15, GALNT17, GALNT6, GAREM1, GAS2L3, GAS7, GATM, GBP4, GBP5, GCNT4, GEM, GHR, GIMAP2, GIMAP4, GIMAP6, GIMAP7, GIMAP8, GJA1, GJC1, GKAP1, GLA, GLRB, GLRX, GLUL, GM2A, GMFG, GNA15, GNAI1, GNAL, GNG2, GPAT3, GPC3, GPD1L, GPLD1, GPR137B, GPR141, GPR174, GPR183, GPR63, GPR65, GPR84, GPRASP1, GPRC5A, GPRIN3, GREB1L, GREM1, GRIA1, GRIA2, GRIA3, GRK3, GRK5, GRN, GSAP, GSTM3, GULP1, GUSB, GZMB, GZMK, H1-5, H2BC14, H3C11, H3C2, HACD1, HAND2, HAPLN1, HAVCR2, HCAR3, HCK, HCLS1, HCST, HDAC9, HEPH, HEY2, HHEX, HK2, HK3, HLA-DMA, HLA-DMB, HLA-DOB, HLF, HMCN1, HMGN5, HMOX1, HORMAD1, HOXA2, HPGD, HPGDS, HPSE2, HS3ST2, HSPA2, HSPA4L, HSPB6, HSPB7, HSPB8, HTRA4, IBSP, ICAM1, ID4, IDH1, IDO1, IFI27, IFI30, IFI44, IFI44L, IFI6, IFIT3, IFITM1, IGF1, IGSF6, IKZF1, IL10RA, IL12RB2, IL13RA2, IL18, IL1B, IL1RN, IL2RA, IL2RG, IL31RA, IL6R, IL7R, INPP5A, INPP5D, IQGAP2, IRAG1, IRAG2, IRF1, IRF4, IRF8, ITGA10, ITGA4, ITGA6, ITGA7, ITGA8, ITGAL, ITGAM, ITGAX, ITGB1BP2, ITGB2, ITGB7, ITIH5, ITK, ITLN1, ITM2C, JAML, JCHAIN, JPH2, KANK1, KANK2, KANSL1L, KBTBD3, KCNA3, KCNA5, KCNAB1, KCNAB2, KCNJ3, KCNJ5, KCNK17, KCNMA1, KCNMB1, KDR, KIAA0930, KIAA1671, KLHL13, KLHL42, KLHL6, KLRG1, KMO, KRT8, KYNU, LAIR1, LAPTM5, LAX1, LAYN, LBH, LCA5, LCP1, LCP2, LDB3, LDOC1, LEF1, LGALS9, LGI1, LGMN, LGR5, LGR6, LHFPL2, LILRA6, LILRB1, LILRB2, LILRB4, LILRB5, LIMCH1, LIMK1, LMCD1, LMNB1, LMO3, LMOD1, LOC102724971, LONRF2, LPAR1, LPL, LPP, LPXN, LRCH2, LRIG3, LRP6, LRRC1, LRRC25, LRRC8D, LRRN1, LSP1, LTBP4, LURAP1L, LXN, LY6E, LY86, LY96, LYN, LYVE1, LYZ, MAB21L2, MACC1, MACROH2A1, MAFB, MAN2B1, MANSC1, MAOB, MAP1B, MAP2, MAP3K20, MAPK13, MARCHF1, MARCO, MARK1, MASP1, MBNL3, MCAM, MCF2, MCOLN1, MCTP1, MCUB, ME2, MECOM, MEIS1, METTL24, MFAP4, MFNG, MFSD1, MGARP, MGAT1, MGAT4A, MIB1, MICU3, MILR1, MIPOL1, MKI67, MKX, MMD, MME, MMP12, MMP16, MMP19, MMP7, MMP8, MMP9, MMRN1, MNDA, MOXD1, MPDU1, MPDZ, MPEG1, MPP1, MPP7, MPPED2, MRAP2, MRC1, MRGPRF, MRO, MS4A4A, MS4A6A, MS4A6E, MSR1, MSRB3, MTMR11, MTSS1, MTURN, MTUS2, MX2, MYBL1, MYC, MYCT1, MYEF2, MYH10, MYH11, MYL9, MYLIP, MYLK, MYO18B, MYO1F, MYO1G, MYO5A, MYO5B, MYOC, MYOCD, MYOM1, MYOZ1, MYOZ2, MZB1, NAALADL2, NABP1, NAIP, NALCN, NAP1L2, NAP1L3, NAPEPLD, NBEAL1, NCALD, NCAPG, NCEH1, NCF2, NCF4, NCKAP1, NCKAP1L, NECTIN3, NEDD4, NEDD4L, NEGR1, NEO1, NET1, NEXN, NFIA, NFIX, NIBAN1, NIPSNAP3B, NLGN1, NLRC4, NLRP3, NOD2, NOSTRIN, NOX4, NPC1, NPL, NPNT, NPR1, NPR3, NPY1R, NPY5R, NR1H3, NRIP3, NRK, NRP1, NRP2, NRROS, NRXN3, NSMF, NSUN7, NT5DC3, NTF3, NTRK3, NUP210, NXPH3, OAS1, OAS2, OAS3, OGN, OMD, OPN3, OR9A2, OSBPL3, OSR1, OTUD7B, OTULINL, OXCT1, P2RX7, PAK3, PALMD, PALS2, PAM, PAQR5, PARD3, PARM1, PARP14, PARP15, PARVG, PATJ, PAWR, PBX1, PCDH18, PCDH20, PCDH7, PCDH9, PCDHB10, PCDHB11, PCDHB12, PCDHB13, PCDHB14, PCDHB15, PCDHB16, PCDHB4, PCDHB5, PCDHB6, PCDHB9, PCSK6, PDCD1LG2, PDE1A, PDE5A, PDE7A, PDE8B, PDGFD, PDLIM3, PDZD2, PDZRN3, PDZRN4, PECAM1, PFN2, PGD, PGM5, PGR, PHGDH, PID1, PIK3AP1, PIK3CG, PIK3R5, PILRA, PIM2, PIP5K1B, PKD2, PLA2G15, PLA2G7, PLAC8, PLAU, PLAUR, PLBD1, PLCB2, PLCB4, PLCE1, PLCG2, PLCL1, PLD3, PLD5, PLEK, PLEKHB2, PLEKHH2, PLEKHO2, PLIN2, PLK2, PLN, PLS3, PLSCR4, PLTP, PLXNC1, PLXND1, PM20D2, PMEPA1, PNP, POPDC1, PPARG, PPFIA2, PPIF, PPM1K, PPP1R12A, PPP1R14A, PPP1R3C, PPP1R9A, PPP2R2B, PPP2R3A, PRDM1, PRDM16, PRDM5, PRDM6, PRELP, PRKAA2, PRKCB, PRKCD, PRKCH, PRKD1, PRKG1, PROM1, PROS1, PRSS35, PRUNE2, PSD4, PTGER2, PTGER3, PTGER4, PTGS1, PTN, PTPN21, PTPN22, PTPN3, PTPN6, PTPRC, PTPRD, PTPRE, PTPRJ, PXDC1, PXYLP1, PYGM, PYGO1, RAB23, RAB42, RAB9B, RAC2, RAD51AP1, RALGPS2, RANBP3L, RAP2B, RARRES1, RASGEF1B, RASGRP3, RASL11B, RASL12, RASSF2, RASSF4, RASSF6, RASSF9, RAVER2, RBM47, RBMS3, RBPMS, RCAN2, REEP1, RENBP, RERG, RERGL, RFTN2, RGCC, RGL1, RGN, RGS1, RGS5, RGS7BP, RIMKLB, RIPOR2, RNASE1, RNASE2, RNASE6, RNASET2, RNF115, RNF125, RNF144B, RNF180, RNF213, ROR1, RPS6KA1, RPS6KA6, RRAD, RSAD2, RSPO3, RTL3, RUBCNL, RYR2, RYR3, S100A8, S100A9, SACS, SAMD4A, SAMD9L, SAMHD1, SAMSN1, SAT1, SBSPON, SCARA3, SCARB1, SCD, SCGB3A2, SCIMP, SCIN, SCN3A, SCRG1, SCUBE3, SDK1, SDS, SECTM1, SEL1L3, SELE, SELENOP, SELL, SELPLG, SEMA3A, SEMA3D, SEMA3E, SEMA4A, SERPINF1, SFMBT2, SFRP1, SFRP2, SGCB, SGCD, SGCE, SGK1, SGPL1, SH3BGR, SH3BP2, SH3D19, SHC4, SHCBP1, SHROOM3, SHTN1, SIGLEC1, SIGLEC9, SIRPA, SIRPB1, SIRPB2, SKA2, SKAP2, SLA, SLAIN1, SLAMF6, SLAMF7, SLAMF8, SLC11A1, SLC14A1, SLC15A3, SLC16A10, SLC16A6, SLC16A7, SLC18B1, SLC1A3, SLC20A1, SLC20A2, SLC22A3, SLC24A3, SLC25A4, SLC28A3, SLC29A3, SLC2A12, SLC2A3, SLC2A5, SLC31A2, SLC36A1, SLC37A2, SLC38A6, SLC39A11, SLC39A8, SLC6A6, SLC7A7, SLC7A8, SLC9A9, SLCO2A1, SLCO2B1, SLMAP, SMAD9, SMAP2, SMARCA1, SMOC2, SMPX, SMTN, SNCAIP, SNX10, SNX25, SOAT1, SORBS1, SORBS2, SP140, SPARCL1, SPEG, SPI1, SPIC, SPON1, SPP1, SRGN, SSPN, ST14, ST3GAL5, ST6GAL2, ST8SIA4, STAB1, STAC, STEAP4, STK10, STK32A, STXBP2, STYXL2, SULT1C2, SUSD5, SV2A, SVIL, SYDE2, SYK, SYNC, SYNM, SYNPO2, TACC2, TAFA2, TAGAP, TASL, TBC1D2, TBL1X, TBX18, TBXAS1, TC2N, TCEA3, TCEAL2, TCIRG1, TCN2, TDO2, TES, TFEC, TFPI2, TFRC, TGFB2, TGFB3, TGFBI, THEMIS2, THRB, THSD7A, THSD7B, TIAM1, TIMD4, TINAGL1, TLL1, TLR1, TLR2, TLR6, TLR7, TLR8, TM4SF18, TM6SF1, TMEM106A, TMEM156, TMEM176A, TMEM176B, TMEM237, TMEM25, TMEM47, TMEM51, TMEM71, TMEM86A, TMOD1, TNFAIP2, TNFAIP3, TNFRSF1B, TNFRSF21, TNFRSF9, TNFSF10, TNFSF13B, TNFSF15, TNFSF8, TNS1, TOM1L1, TOP2A, TPH1, TPM2, TPP1, TRAF3IP3, TREM1, TREM2, TRIM36, TRPC1, TRPC4, TRPV2, TSPAN12, TSPAN13, TSPAN14, TSPAN15, TSPAN2, TSPAN33, TSPAN8, TTLL7, TTYH3, TWSG1, TXK, TYROBP, UBASH3B, UCP2, UNC13C, UNC5C, UNC93B1, VAC14, VAMP8, VAT1L, VAV1, VAV3, VCL, VGLL3, VIPR2, VNN1, VNN2, VPS13A, VSIG4, VWF, WARS1, WDFY4, WEE1, WNK3, XAF1, YAP1, ZBED8, ZBTB16, ZDBF2, ZEB1, ZFYVE9, ZNF208, ZNF267, ZNF385A, ZNF385D, ZNF483, ZNF507, ZNF676, ZNF704, ZNF711
